Paper: PMC5159531
Gene lists read by software from the paper's tables and supplementary files (Rummagene). Names were converted to human gene symbols, whatever the organism studied; row order is not kept.

Column: supp_gkw726_nar-01859-r-2016-File002.docx-1-Gene
Caption: SUPPLEMENTARY DATA
Genes (11): MT-ND3, MT-ND2, MT-ND1, MT-ND5, MT-ATP8, MT-ND4L, C2, MT-CYB, MT-ND4, MT-ND6, MT-ATP6
